Paper: PMC11460082
Source: Rummagene, which extracts columns of genes from supplementary tables. Genes are given as human symbols even where the study used another organism, and not in the table's order.

Column: 12989_2024_604_MOESM1_ESM.xlsx-Cardboard_Flaming-symbol
Genes (97): ABCC3 ABI3BP ADGRV1 AJAP1 AKR1B10 AKR1C2 ALDH1A3 ALDH3A1 ANPEP ANXA10 ARTN C5AR2 CABYR CALB1 CAVIN2 CHAC1 CILP CLMP CRCT1 CXCL5 CXCL6 CYP1A1 CYP1B1 CYP2A13 CYP4F11 CYP4F3 CYSRT1 DUSP2 EDN2 EEF1A2 EGR2 EPGN FN1 FTL G6PD GAD1 GDF15 GPX2 HAS2 HSPA6 IGFBP5 IL19 IL6 ITGB2 ITGB7 KDR LMCD1 LRP8 MAB21L3 MMP1 MT1A MT1G MT1M MUC21 MUC5B NQO1 OCA2 PANX2 PI3 PIR PLA2G4E PPP1R3C PTGS1 PTPRT RASD1 RHCG RND1 RPTN RRAD S100A8 S100A9 SAA1 SCNN1G SERPINA1 SLC1A3 SLC22A16 SLC5A1 SLC7A11 SPRR1A SRXN1 STATH STC1 TF TGFB2 TMEM156 TMEM45A TMPRSS3 TNNT3 TSPAN8 TXNRD1 UBD UCHL1 UGT1A6 VIM VIPR1 VNN2 ZBED2

Column: 12989_2024_604_MOESM1_ESM.xlsx-Cardboard_Smoldering-symbol
Genes (36): ABCC3 AKR1B10 ALDH3A1 BIRC5 BUB1B CALB1 CENPE CEP55 CHAC1 CHST1 CILP CRCT1 CYP26A1 CYP2A13 CYP4F11 CYP4F3 EEF1A2 FN1 FTL G6PD GPX2 HSPA6 ITGB2 KIF2C KIF4A MYBL2 MYEOV NQO1 OLFM4 PANX2 S1PR3 SFTPB STMN1 TYMS UBD UCHL1

Column: 12989_2024_604_MOESM1_ESM.xlsx-Plastic_Flaming-symbol
Genes (88): ABI3BP ADGRV1 AJAP1 ALDH1A3 ALDH3A1 AMTN ANPEP ANXA10 ARTN C2CD4A C5AR2 CALB1 CAVIN2 CILP CLDN10 CLMP CRCT1 CSF3 CXCL3 CXCL8 CYP1A1 CYP1B1 CYP2A13 CYP2B6 CYSRT1 DUSP2 EDN2 EGR2 EPGN F2RL3 GAD1 GDF15 GJB6 HAS2 HSD17B2 HSPA6 IGFBP5 IL19 IL1A IL1B IL1RN IL36G IL6 INHBB ITGB7 KRT24 LCP1 LFNG LIF LMCD1 MAB21L3 MB21D2 MCIDAS MMP1 MUC21 MUC5AC MYEOV OCA2 PLA2G4E PPARGC1A PPP1R16B PPP1R3C PRSS3 PTGS2 PTPRT RASD1 RHCG RND1 RPTN S100A8 S100A9 SCNN1G SEMA7A SHISA2 SLC1A3 SLC22A16 SLC5A1 SOCS3 SPDEF SPRR1A SPRR1B STATH STC1 TMEM156 TNNT3 VIM VIPR1 ZBED2

Column: 12989_2024_604_MOESM1_ESM.xlsx-Plastic_Smoldering-symbol
Genes (14): AKR1B10 C5AR2 CLDN10 CXCL14 F2RL3 GAS1 IL6 KLK6 OLFM4 PPP1R16B PTGS2 SFRP2 SLC7A5 UCHL1

Column: 12989_2024_604_MOESM1_ESM.xlsx-Plywood_Flaming-symbol
Genes (318): ABCC3 ABCC6 ABI3BP ACSBG1 ACSS1 ADARB2 ADGRF1 ADGRF5 ADGRV1 ADH6 AGBL2 AIFM2 AJAP1 AK8 AKAP6 AKR1B1 AKR1B10 AKR1C1 AKR1C2 AKR1C3 ALDH1A3 ALDH3A1 ALOX15 ANPEP ANXA10 ARTN ASTN2 ATF7IP2 ATOH8 ATP10A ATP2A3 ATP6V1B1 BBOX1 BCAS3 BCAT1 BICC1 BLVRB BMERB1 C14orf132 C16orf89 C20orf96 C21orf58 C22orf15 C5AR2 C6 CABYR CACNG4 CADPS2 CAPN13 CAPN8 CAPN9 CCDC17 CCDC89 CCNA1 CD4 CDC14B CDH13 CDH2 CDK14 CDKL1 CEL CEP112 CES4A CFAP141 CFAP58 CFAP65 CFAP97D2 CFB CGNL1 CHAC1 CHP2 CHST1 CILP CIMIP6 CLIC5 CLMP CLYBL CNGA4 CNTN3 COL28A1 COL4A2 COL5A2 COL9A2 COXFA4L3 CPQ CRCT1 CROCC CROCC2 CRYM CXCL5 CXCL6 CXCL8 CYGB CYP1A1 CYP1B1 CYP2A13 CYP2B6 CYP2F1 CYP4F11 CYP4F3 CYRIA CYSRT1 DAB2 DCDC2B DERL3 DMD DNAI2 DRC3 DUOXA2 DYNLT4 DZIP1L EDC3 EDN2 EEF1A2 EFEMP1 ENPP3 EPGN FABP6 FAM171B FAM216B FBLN2 FCGBP FHAD1 FLACC1 FMO5 FN1 FOXN4 FRAS1 FRY FTH1 FTL G6PD GAD1 GALNT14 GAS7 GLB1L GLYATL2 GPNMB GPX2 GPX3 GRAMD1B GSTA1 GSTA2 GSTM3 GXYLT2 HAS2 HHAT HHLA2 HILPDA HSPA6 IGFBP5 IL19 IL1B IL1RN IL33R IL6 INHBB ITGB2 ITGB7 KCNMA1 KDR KIF20A KLHL6 KLK6 KNDC1 KRT4 LEPR LGALS7 LMCD1 LRP8 LRRC36 LRRC46 LTBP1 LYPD2 MAB21L3 MB21D2 MCIDAS MCTP1 MDGA1 MGAM MKX MME MMP1 MORN3 MROH9 MT1G MUC21 MUC5B MXRA5 MYB MYCBPAP MYLK3 NAALADL2 NELL2 NID1 NLRP1 NME9 NQO1 NRXN3 NWD1 OCA2 OSBPL6 OSGIN1 OXTR PANX2 PAPSS2 PAQR4 PARD3B PCSK6 PEG10 PI3 PIP PIR PKIB PLA2G4E PLPPR3 PNMA8A POLQ PORCN PPARGC1A PPP1R3C PRDX1 PRKCB PROS1 PRR18 PRSS3 PTGR1 PTGS1 PTPRG PTPRN2 PTPRT PXDN PYCR1 RARRES1 RASA3 RASD1 RP1 RPP25 RPTN RSPH14 RSPH9 S100A8 S100A9 SAA1 SAA2 SAA2-SAA4 SAXO4 SCARA3 SCN4B SCNN1G SDK1 SEC14L3 SECTM1 SEMA5A SERPINA1 SERPINB4 SHC4 SLC16A6 SLC1A3 SLC22A16 SLC23A1 SLC2A3 SLC39A11 SLC43A2 SLC4A8 SLC5A1 SLC7A11 SLC7A5 SNCAIP SNED1 SNTN SPARC SPNS2 SPOCK1 SPOCK3 SRCIN1 SRXN1 STC1 STEAP3 STXBP6 SULF1 TAGLN TALDO1 TEKT4 TF TFF3 TFRC TGFB2 TKT TLL1 TMEM156 TMEM212 TMEM45A TMPRSS3 TMT1A TNFAIP2 TNFRSF10C TP53AIP1 TPRA1 TRMT9B TSPAN8 TXN TXNRD1 UBD UCHL1 UGT1A6 UGT2A1 USP13 VGLL1 VIM VIPR1 VNN2 VWA3B WDR38 WDR49 WWOX ZBED2 ZNF469

Column: 12989_2024_604_MOESM1_ESM.xlsx-Plywood_Smoldering-symbol
Genes (7): CHAC1 CILP DUSP2 HSPA6 MUC5AC STC2 UCHL1

Column: 12989_2024_604_MOESM2_ESM.xlsx-Nonsmoker_vs_Smoker-symbol
Genes (7): CASKIN2 CASP8AP2 E2F7 KMT2E PTCH1 SCNN1G ZNRF3

Column: 12989_2024_604_MOESM2_ESM.xlsx-Female_vs_Male-symbol
Genes (58): ANLN ASF1B AURKA BIRC5 BUB1 BUB1B CCNA2 CCNB1 CCNB2 CD99 CDC20 CDK1 CENPF CENPK DDX3X DDX3Y DLGAP5 ECT2 EIF1AY FOXM1 KDM5C KDM5D KDM6A KIF11 KIF20A KIF2C KIF4A KIFC1 LMNB1 MAD2L1 MELK MROH9 MYBL2 NCAPH NLGN4Y NUSAP1 PBK PNPLA4 PRC1 PUDP RPS4X RPS4Y1 SGO2 SNCAIP STMN1 STS TCF19 TOP2A TPX2 TTK TYMS UBE2C UBE2S UBE2T USP9Y UTY ZFX ZFY

Column: 12989_2024_604_MOESM3_ESM.xlsx-Cardboard_Flaming-symbol
Genes (50): ABCC3 AKR1B10 ALDH3A1 ANXA10 CAVIN2 CEL CHAC1 CILP CRCT1 CXCL6 CYP1A1 CYP1B1 CYP4F11 CYP4F3 EDN2 EEF1A2 G6PD GPX2 HAS2 IGFBP5 ITGB7 KDR LIF LMCD1 MAB21L3 MCIDAS MDGA1 MT1G MUC5B NQO1 NR4A1 PANX2 PNCK PPP1R3C RHCG RNASE1 S100A8 SAA1 SBSN SERPINA1 SPRR1A STC1 TF TGFB2 TMEM45A TNFAIP2 TSPAN8 VIM VIPR1 ZBED2

Column: 12989_2024_604_MOESM3_ESM.xlsx-Cardboard_Smoldering-symbol
Genes (18): C2CD4A CCL20 CHAC1 CITED4 CXCL14 CYP26A1 CYP26B1 EPGN FN1 G0S2 GPR68 IL19 ITGB2 PI3 RASD1 STC2 TYMS UCHL1

Column: 12989_2024_604_MOESM3_ESM.xlsx-Plastic_Flaming-symbol
Genes (29): ANXA10 ARTN CAVIN2 CILP CYP1A1 CYP1B1 DUSP6 EDN2 EPGN GJA3 HAS2 IGFBP5 IL1B INHBB ITGB7 KDR LIF LMCD1 MAB21L3 MB21D2 MCIDAS PNCK PPP1R3C RND1 S100A8 S100A9 SLC22A16 STC1 STXBP6

Column: 12989_2024_604_MOESM3_ESM.xlsx-Plastic_Smoldering-symbol
Genes (23): C2CD4A CCN1 CLDN10 CXCL14 CYP26B1 EDC3 FCMR GPR68 IL19 KDR KRT4 PLAT PPP1R16B RARRES1 RASD1 RUNX3 S100A8 S100A9 SEC14L5 SFRP2 SLC7A5 STC2 UCHL1

Column: 12989_2024_604_MOESM3_ESM.xlsx-Plywood_Flaming-symbol
Genes (214): ABCC3 ABI3BP ACSBG1 ACSS1 ADARB2 ADGRV1 ADH6 AGBL2 AJAP1 AKR1B1 AKR1B10 AKR1C1 AKR1C2 AKR1C3 ALDH1A3 ALDH3A1 ALOX15 ANPEP ANXA10 ARTN ASTN2 ATF7IP2 ATOH8 ATP10A ATP6V1B1 BCAT1 BICC1 BMERB1 C14orf132 C20orf96 C21orf58 C22orf15 C5AR2 C6 CABYR CAPN13 CAPN8 CCDC17 CD4 CDH2 CDK14 CEACAM6 CEL CEP112 CES4A CFAP141 CFAP157 CFB CFD CHAC1 CHP2 CHST1 CILP CIMIP6 CNGA4 COL28A1 COL5A2 COL9A2 CPQ CRCT1 CROCC CROCC2 CRYM CXCL6 CYP1A1 CYP1B1 CYP2A13 CYP2B6 CYP2F1 CYP4F11 CYP4F3 CYSRT1 DCDC2B DERL3 DMBT1 DMD DNAI2 DRC3 DYNLT4 EDC3 EDN2 EEF1A2 EPGN FABP6 FBLN2 FLACC1 FN1 FOXN4 FRAS1 FTL FZD8 G6PD GALNT14 GAS7 GLB1L GPX2 GRAMD1B GSTA2 GXYLT2 HAS2 HHLA2 IFITM10 IGFBP5 IL19 IL1A IL1B IL33R INPP5D ITGB2 ITGB7 KDR KLHL6 KLK6 KNDC1 LMCD1 LPAR5 LRP8 LRRC36 LRRC46 LRRC74B LTBP1 LYPD2 MAB21L3 MB21D2 MCIDAS MDGA1 MMP1 MROH9 MUC5B MXRA5 MYCBPAP NAALADL2 NCF2 NID1 NLRP1 NME9 NQO1 NRXN3 NWD1 OSBPL6 OSGIN1 OTUB2 OXTR PANX2 PAQR4 PARD3B PCSK6 PEG10 PI3 PIP PLPPR3 PNCK PORCN PPARGC1A PPP1R3C PRDX1 PRKAR2B PRSS3 PTGR1 PTPRN2 PTPRT RARRES1 RPTN RSPH14 RSPH9 S100A8 SAA1 SAA2 SAA2-SAA4 SAXO4 SCN4B SDK1 SEC14L3 SECTM1 SERPINA1 SLC16A6 SLC1A3 SLC22A16 SLC23A1 SLC39A11 SLC43A2 SLC4A4 SLC4A8 SLC7A11 SLC7A5 SOX9 SPOCK3 SRCIN1 SRXN1 STC1 STEAP3 STXBP6 SUSD4 SYT8 TEKT4 TF TFRC TMEM212 TMEM45A TMPRSS3 TNFAIP2 TSPAN8 TXN TXNRD1 UCHL1 UGT1A6 VGLL1 VIM VIPR1 VMO1 WDR38 WDR49 WWOX ZBED2

Column: 12989_2024_604_MOESM3_ESM.xlsx-Plywood_Smoldering-symbol
Genes (6): CCL20 GPR68 SEC14L5 SFRP2 ST3GAL3 STC2

Column: 12989_2024_604_MOESM4_ESM.xlsx-Cardboard_Flaming-symbol
Genes (149): ABCC3 ABI3BP ACSS1 ADGRV1 AJAP1 AKR1B10 AKR1C1 AKR1C2 ALDH1A3 ALDH3A1 ALPL ANPEP ARTN BICC1 C14orf132 C5AR2 C6 CABYR CALB1 CAPN9 CAVIN2 CAVIN3 CDKL1 CDKN1C CFAP97D2 CGNL1 CHP2 CILP CLIC5 CLMP COL5A2 CRCT1 CXCL14 CXCL5 CYGB CYP1A1 CYP1B1 CYP2A13 CYP4F11 CYP4F3 CYRIA CYSRT1 DPP4 DUSP2 EDN2 EEF1A2 EGR1 EGR2 EPGN FOS FRAS1 FTH1 FTL G6PD GAD1 GDF15 GIPC2 GPNMB GPX2 HSD11B2 HSPA1A HSPA1B HSPA6 IGFBP5 IL19 IL36G IL6 INHBB ITGB2 ITGB7 KDR KLF2 KLHL6 KRT4 LMCD1 LRP8 LRRC26 MAB21L3 MROH9 MT1A MT1G MT1M MUC21 MUC5AC MUC5B MXRA5 MYCBPAP MYEOV NQO1 OCA2 OSBPL6 OSGIN1 PANX2 PAQR4 PCDH19 PIP PIR PLA2G4E PLPPR3 PLXND1 POLQ PPP1R16B PPP1R3C PTGS1 PTPRT PXDN RARRES2 RASD1 RND1 RRAD S100A8 S100A9 SAA1 SCN4B SCNN1G SEC14L3 SEC14L5 SEMA7A SERPINA1 SFTPB SLC23A1 SLC4A8 SLC5A1 SLC7A11 SLC7A5 SPDEF SPNS2 SRXN1 STATH STC1 TAGLN TF TGFB2 TMEM212 TMEM45A TMPRSS3 TNFSF9 TNNT3 TP53AIP1 TSPAN8 TXNRD1 UCHL1 UGT1A6 UGT2A1 VIM VIPR1 VNN2 ZBED2 ZNF469

Column: 12989_2024_604_MOESM4_ESM.xlsx-Cardboard_Smoldering-symbol
Genes (79): ABCC3 ABI3BP AKR1B1 AKR1B10 AKR1C1 AKR1C2 ALDH3A1 ASF1B ASPM BIRC5 BUB1 BUB1B CALB1 CAVIN2 CCNA2 CCNB1 CCNB2 CDC20 CDK1 CENPE CENPF CEP55 CHST1 CRCT1 CXCL1 CYGB CYP2A13 CYP4F11 CYP4F3 CYRIA DEPDC1 DLGAP5 EEF1A2 FBLN2 FOXM1 FTH1 FTL G6PD GPX2 HMMR ITGB7 KCNMA1 KIF20A KIF20B KIF2C KIF4A KIFC1 LEPR LMNB1 MDGA1 MKI67 MYBL2 MYEOV NCAPH NQO1 NUSAP1 PANX2 PBK PLK4 PRC1 PRR11 PRSS3 RRM2 SERPINB4 SFTPB SLCO4A1 SPARC SPRR2A SPRR3 STMN1 TACC3 TFRC TNFSF9 TOP2A TPX2 TYMS UBE2C UCHL1 ZNF469

Column: 12989_2024_604_MOESM4_ESM.xlsx-Plastic_Flaming-symbol
Genes (141): ABI3BP ACSS1 ADGRE2 ADGRV1 AJAP1 ALDH1A3 ALDH3A1 ALPL AMTN ANPEP ARTN C14orf132 C2CD4A C5AR2 CALB1 CAPN9 CAVIN2 CAVIN3 CCL20 CDC42EP5 CDKL1 CHP2 CILP CLDN10 CLMP CRCT1 CSF3 CXCL2 CXCL3 CXCL8 CYP1A1 CYP1B1 CYP2A13 CYP2B6 CYRIA CYSRT1 DPP4 DUSP2 EDN2 EEF1A2 EGR2 EPGN EPPK1 FOS FRAS1 GAD1 GDF15 GFOD1 GIPC2 GJB6 GPR68 HAS2 HSD17B2 HSPA6 IGFBP5 IL19 IL1A IL1B IL1RN IL36G IL6 INHBB IRAK2 IRAK3 ITGB7 KLF2 KRT24 KRT4 LCP1 LFNG LIF LMCD1 LRRC26 MAB21L3 MAP2 MAP3K8 MB21D2 MMP1 MUC13 MUC21 MUC5AC MYEOV NCCRP1 NT5DC3 OCA2 OSBPL6 OTUB2 PADI1 PGLYRP4 PIR PLA2G4E PLAT PORCN PPARGC1A PPP1R16B PPP1R3C PRSS3 PTGS2 PTPRT RASD1 RHCG RND1 RNF183 S100A8 S100A9 SCARA3 SCNN1G SEC14L5 SEMA7A SFRP2 SFTPB SLC16A14 SLC26A4 SLC39A8 SLC5A1 SLC7A11 SLC7A5 SLCO4A1 SOCS3 SPDEF SPNS2 SPRR1A SPRR1B SPRR3 SRXN1 STATH STC1 STEAP3 TAGLN TIAM1 TMEM156 TMPRSS3 TNNT3 TNS3 TPRA1 UGT1A6 VIM VIPR1 WNT7A ZBED2 ZNF469

Column: 12989_2024_604_MOESM4_ESM.xlsx-Plastic_Smoldering-symbol
Genes (14): AKR1B10 CRCT1 CXCL1 DUSP2 EEF1A2 IL6 KLK6 NDRG4 OLFM4 PRKAR2B SEC14L3 SOCS3 TENM2 UCHL1

Column: 12989_2024_604_MOESM4_ESM.xlsx-Plywood_Flaming-symbol
Genes (467): ABCA13 ABCB6 ABCC3 ABCC6 ABHD12B ABI3BP ACSS1 ADARB2 ADGRF1 ADGRF5 ADGRV1 ADH1C AGBL2 AIFM2 AJAP1 AK8 AKAP6 AKR1B1 AKR1B10 AKR1C1 AKR1C2 AKR1C3 ALAS1 ALDH1A3 ALDH3A1 ALDOC ALOX15 ALPL ANPEP APCDD1 APOBEC3B APOBEC4 ARHGAP42 ARHGEF2 ARTN ASPM ASTN2 ATF7IP2 ATOH8 ATP10A ATP2A3 ATP6V1B1 BBOX1 BCAS3 BCAT1 BICC1 BIRC5 BLVRB BMERB1 BPIFA2 BUB1B C14orf132 C16orf89 C1orf141 C20orf96 C22orf15 C5AR2 C6 CABYR CACNG4 CADPS2 CALB1 CAPN13 CAPN8 CAPN9 CARD10 CAVIN3 CCDC17 CCDC170 CCDC81 CCDC89 CCL28 CCNA1 CD4 CDC14B CDC20 CDC42EP2 CDH13 CDHR3 CDK14 CDKL1 CEL CENPE CENPF CENPK CEP112 CEP128 CES4A CFAP141 CFAP43 CFAP47 CFAP53 CFAP57 CFAP58 CFAP61 CFAP65 CFAP74 CFAP97D2 CFB CGNL1 CHAC1 CHP2 CHST1 CILP CIMIP1 CIMIP2B CIMIP6 CLCF1 CLDN16 CLIC5 CLMP CLYBL CNGA4 CNTN3 CNTNAP2 CNTNAP3B COL12A1 COL28A1 COL4A2 COL5A2 COL9A2 COXFA4L3 CPAMD8 CPQ CPS1 CRCT1 CROCC CROCC2 CWH43 CXCL3 CXCL5 CXCL8 CYBRD1 CYGB CYP1A1 CYP1B1 CYP2A13 CYP2A6 CYP2B6 CYP2F1 CYP4F11 CYP4F3 CYRIA CYSRT1 DAB2 DAPK2 DCDC1 DCDC2B DEPDC1 DEPTOR DIO1 DLGAP5 DMD DNAAF11 DNAAF8 DNAH10 DNAH12 DNAH3 DNAH6 DNAI1 DNAI2 DNER DRC3 DTHD1 DTNA DUOX2 DUSP2 DYNC2H1 DYNLRB2 DZIP1L ECRG4 EDA EDC3 EDN2 EEF1A2 EFCAB6 EFEMP1 ELFN2 ENPP3 EPGN EPHX2 FAM171B FAM216B FBLN2 FBXO15 FCGBP FHAD1 FLACC1 FMO5 FN1 FOSL1 FRAS1 FRY FSD1L FTH1 FTL FYB2 G6PD GAD1 GALNT14 GALNT5 GAS7 GDF15 GIPC2 GLB1L GLYATL2 GPNMB GPX2 GPX3 GRAMD1B GSTA1 GSTA2 GSTM3 GXYLT2 HAS2 HCAR2 HHAT HHLA2 HILPDA HMOX1 HS3ST6 HSPA1A HSPA6 ICAM1 IGFBP5 IGSF10 IL19 IL1B IL1RN IL33 IL33R IL36G IL6 INHBB ITGB2 ITGB7 KCNAB2 KCNMA1 KCNQ1 KDR KIAA2012 KIF20A KIF20B KIF2C KIF4A KLF2 KLHL6 KLK6 KNDC1 KRT4 KSR1 LAMP3 LEPR LGALS7 LMCD1 LPAR3 LRP2BP LRP8 LRRC46 LTBP1 MAB21L3 MACROD1 MCTP1 MDGA1 MDH1B MELTF MGAM MKI67 MKX MME MMP1 MMP2 MOB3C MOBP MORN3 MORN5 MROH9 MT1G MUC21 MUC5B MVB12B MXRA5 MYB MYCBPAP MYLK MYLK3 NAALADL2 NCCRP1 NELL2 NEURL1B NFASC NIBAN1 NID1 NLRP1 NME9 NMNAT2 NQO1 NRBP2 NREP NRXN3 NWD1 OCA2 ODAD2 ODAD4 OSBPL6 OSGIN1 OXTR PANX2 PAPLN PAPSS2 PAQR4 PARD3B PCDH19 PCDHAC1 PEG10 PGBD5 PI3 PIP PIR PLA2G4E PLAT PLK1 PLPPR3 POLQ PORCN PPARGC1A PPP1R16B PPP1R36 PPP1R3C PRDX1 PRKX PROS1 PRR15L PRSS23 PRSS3 PSAT1 PTGFR PTGR1 PTGS1 PTPRG PTPRN2 PTPRT PXDN PYCR1 PZP RAB5IF RAB6B RASA3 RASD1 RBMS3 REEP1 RELT RGS22 RINL RIPOR2 RND1 RNF150 RNF152 ROPN1B RP1 RPP25 RPTN RRAD RSPH14 RSPH9 S100A8 S100A9 S1PR3 SAA1 SAA2 SAXO2 SAXO4 SCARA3 SCN4B SCNN1G SDK1 SEC14L3 SECTM1 SEMA5A SERPINA1 SERPINB13 SERPINB4 SERPINE2 SFRP2 SHANK2 SHC4 SLC16A14 SLC22A4 SLC23A1 SLC26A4 SLC2A3 SLC39A11 SLC3A2 SLC43A2 SLC4A8 SLC5A1 SLC7A11 SLC7A5 SNCAIP SNED1 SNTN SOX15 SOX21 SPAG17 SPAG5 SPARC SPDEF SPNS2 SPOCK1 SPOCK3 SRCIN1 SRD5A2 SRXN1 STC1 STEAP3 STXBP6 SULF1 SYNE1 TAGLN TALDO1 TCF7 TEKT2 TEKT4 TENM4 TEX26 TF TFRC TGFB2 THSD4 TKT TLL1 TMEM156 TMEM212 TMEM45A TMEM45B TMPRSS3 TMT1A TNFAIP2 TNFRSF10C TNFSF9 TNNT3 TOP2A TP53AIP1 TPRA1 TPX2 TRIP13 TRMT9B TSPAN8 TUB TXN TXNRD1 UBD UBXN10 UCHL1 UGT1A6 UGT2A1 VGLL1 VGLL3 VIM VIPR1 VNN2 VWA3B WDR38 WDR49 WWOX ZBED2 ZNF469

Column: 12989_2024_604_MOESM5_ESM.xlsx-Cardboard_Flaming-symbol
Genes (135): ABCC3 ABCC9 ABI3BP ACSS1 ADGRV1 AJAP1 AKR1B10 AKR1C2 ALDH1A3 ALDH3A1 ANPEP ANXA10 ARTN ATOH8 C14orf132 C5AR2 CABYR CALB1 CAPN13 CAVIN2 CDC14B CEACAM5 CEL CHAC1 CILP CLIC5 CLMP COL4A2 COL5A2 COXFA4L2 CYP1A1 CYP1B1 CYP2A13 CYP4F11 CYP4F3 CYSRT1 E2F7 EDC3 EDN2 EEF1A2 EPGN FRAS1 FTL G6PD GALNT14 GDF15 GPX2 GXYLT2 HAS2 HILPDA HSD11B2 ICAM5 IGFBP5 IL19 IL1B IL1RN IL36G INHBB ITGB2 ITGB7 KDR LIF LMCD1 LRP8 MAB21L3 MB21D2 MDGA1 MMP1 MMP2 MMP7 MPV17L MT1G MUC21 MUC5B MXRA5 MYEOV NQO1 NXPH4 OCA2 OSGIN1 PANX2 PAPSS2 PAQR4 PCDH19 PIR PLA2G4E PLXND1 PNCK PPARGC1A PPP1R16B PPP1R3C PRSS3 PSAT1 PTPRT PXDN RAP1GAP RARRES2 RND1 RPTN RRAD S100A8 S100A9 SCNN1G SEC14L3 SERPINA1 SHISA2 SLC1A3 SLC22A16 SLC23A1 SLC5A1 SLC6A20 SLC7A11 SOX9 SPRR1B SRXN1 STATH STC1 TF TGFB2 TGM2 TMEM156 TMEM45A TMPRSS3 TNFAIP2 TNNT3 TPRA1 TSPAN8 TXNRD1 UCHL1 UGT1A6 VIM VIPR1 VMO1 ZBED2 ZNF469

Column: 12989_2024_604_MOESM5_ESM.xlsx-Cardboard_Smoldering-symbol
Genes (39): ABCC3 ABI3BP ADAMTS15 AKR1B1 AKR1B10 AKR1C1 ALDH3A1 ANPEP ANXA10 CALB1 CAVIN2 CGNL1 CHAC1 CLMP CRCT1 CYP26A1 CYP2A13 CYP4F3 EEF1A2 EGF FBLN2 FLRT3 G6PD GPX2 ITGB2 LMCD1 MDGA1 MT-ND1 MYEOV NQO1 PANX2 PNCK PSAT1 S1PR3 SLC1A3 SOCS3 SPARC UCHL1 ZNF469

Column: 12989_2024_604_MOESM5_ESM.xlsx-Plastic_Flaming-symbol
Genes (142): ABI3BP ACSS1 ADGRE2 ADGRF1 ADGRV1 AJAP1 ALDH1A3 ALDH3A1 AMTN ANPEP ANXA10 ARTN ATP10A BBOX1 C14orf132 C2CD4A C5AR2 CALB1 CAPN8 CAVIN2 CCL20 CDC14B CEL CGNL1 CILP CLDN10 CLMP CXCL2 CXCL3 CXCL8 CYP1A1 CYP1B1 CYP2A13 CYP2B6 CYSRT1 DUSP2 DUSP6 E2F7 EDC3 EDN2 EPGN EREG ETV4 GAS1 GDF15 GJB6 GPR68 GXYLT2 HAS2 HILPDA HSD11B1 HSD17B2 IGFBP5 IL19 IL1A IL1B IL1RN IL36G INHBA INHBB IRAK2 ITGB2 ITGB7 KIF23 LFNG LIF LMCD1 LRP5 LRP8 MAB21L3 MAP3K8 MB21D2 MMP1 MMP7 MUC13 MUC21 MUC5AC MXRA5 MYEOV NCCRP1 NGFR NQO1 NT5DC3 OCA2 OTUB2 PAPSS2 PAQR4 PGF PIR PLA2G4E PNCK PPARGC1A PPP1R16B PPP1R3C PRSS3 PTGS2 PTPRT RARRES2 RERG RHCG RND1 RPTN S100A8 S100A9 SCARA3 SCNN1G SERPINA1 SFRP2 SHISA2 SLC1A1 SLC1A3 SLC22A16 SLC5A1 SLC6A20 SLC7A11 SLC7A5 SOX9 SPDEF SPON2 SPRR1B SRXN1 STATH STC1 STEAP3 STXBP6 TENM2 TF TGFB2 TIAM1 TMEM156 TMEM238 TMPRSS11A TMPRSS3 TNNT3 TPRA1 UGT1A6 VIM VIPR1 VMO1 WNT7A ZBED2 ZNF469

Column: 12989_2024_604_MOESM5_ESM.xlsx-Plywood_Flaming-symbol
Genes (441): ABCA13 ABCC3 ABCC6 ABCC9 ABI3BP ACOT1 ACSBG1 ACSS1 ADAM28 ADAMTS1 ADARB2 ADGRF1 ADGRF5 ADGRV1 ADH1C ADH6 ADRA2B AGBL2 AIFM2 AJAP1 AK8 AKAP6 AKR1B1 AKR1B10 AKR1C1 AKR1C2 AKR1C3 ALAS1 ALDH1A3 ALDH3A1 ALOX15 ALPL ANGPTL4 ANPEP ANXA10 APOBEC3B ARTN ASTN2 ATF7IP2 ATOH8 ATP10A ATP2A3 ATP6V1B1 BBOX1 BCAS3 BCAT1 BHLHE41 BICC1 BLVRB BMERB1 BNC1 BPIFA2 C14orf132 C1orf141 C20orf96 C21orf58 C22orf15 C3 C5AR2 C6 CABYR CACNG4 CADPS2 CALB1 CAPN13 CAPN8 CAPS CARD10 CAVIN2 CAVIN3 CCDC102A CCDC13 CCDC17 CCDC78 CD38 CD4 CDC14B CDC42EP2 CDH13 CDH2 CDHR3 CDHR4 CDK14 CDKL1 CEACAM5 CEACAM6 CEL CEP112 CES4A CFAP141 CFAP157 CFAP299 CFAP47 CFAP53 CFAP58 CFAP65 CFAP74 CFB CGNL1 CHAC1 CHP2 CHST1 CILP CIMIP1 CIMIP2B CIMIP6 CLCF1 CLDN10 CLDN16 CLIC5 CLMP CNGA4 CNTN3 CNTNAP3B COL12A1 COL28A1 COL4A2 COL5A2 COL9A2 COXFA4L3 CP CPAMD8 CPQ CPS1 CPXM2 CRCT1 CROCC CROCC2 CRYM CWH43 CXCL3 CXCL6 CXCL8 CYP1A1 CYP1B1 CYP2A13 CYP2B6 CYP2F1 CYP4B1 CYP4F11 CYP4F3 CYRIA CYSRT1 DAB2 DAPK2 DCDC2B DCLK1 DERL3 DIP2C DMD DNAH10 DNAH12 DNAI2 DRC3 DTNA DYNLRB2 DYNLT4 DZIP1L E2F7 ECT2L EDA EDC3 EDN2 EEF1A2 EFEMP1 EIF4EBP1 ENPP3 EPGN EPHX2 EREG ETV4 EVL FABP6 FAM171B FAM216B FBLN2 FBXO15 FCGBP FHAD1 FLACC1 FMO5 FN1 FOSL1 FRAS1 FRY FTH1 FTL FYB2 FZD8 G0S2 G6PD GALNT14 GAS7 GJB2 GLB1L GPNMB GPX2 GPX3 GRAMD1B GSTA1 GSTA2 GSTM3 GXYLT2 HAS2 HCAR2 HHAT HHLA2 HILPDA HSD11B2 ICAM5 IFITM10 IGFBP5 IL19 IL1A IL1B IL1RN IL33 IL33R IL36G INHBB INPP5D ITGB2 ITGB7 KCNMA1 KCNQ1 KDR KIAA2012 KIF23 KLHL6 KLK10 KLK6 KNDC1 KRT4 LEPR LGALS7 LMCD1 LOXL2 LPAR3 LPCAT1 LRP5 LRP8 LRRC46 LRRC74B LTBP1 LTBP2 MAB21L3 MACROD1 MB21D2 MCTP1 MDGA1 ME1 MEGF6 MGAM MME MMP1 MMP2 MOB3C MOBP MORN3 MORN5 MUC21 MUC5B MXRA5 MYB MYCL MYEOV MYLK MYLK3 MYO15B NAALADL2 NCCRP1 NFASC NIBAN1 NID1 NME9 NMNAT2 NQO1 NREP NRXN3 NT5E NWD1 NXPH4 OCA2 ODAD2 ODAD4 OSBPL6 OSGIN1 OTUB2 OXTR PANX2 PAPLN PAPSS2 PAQR4 PARD3B PARM1 PCDH19 PCDHAC1 PCSK4 PDZK1IP1 PEG10 PGBD5 PGF PGLYRP4 PI3 PIP PIR PLA2G4E PLAT PLPPR3 PNCK PORCN PPARGC1A PPP1R3C PRDX1 PROS1 PRR15L PRR18 PRSS23 PRSS3 PSAT1 PTGR1 PTPRG PTPRN2 PTPRT PXDN PYCR1 PZP RAB5IF RAB6B RARRES1 RARRES2 RELT RGS22 RIPOR2 RNF150 ROPN1B RP1 RPP25 RPTN RRAD RSPH14 RSPH9 S100A8 S100A9 S1PR3 SAA1 SAA2 SAXO4 SCARA3 SCN4B SCNN1G SDK1 SEC14L3 SECTM1 SEMA5A SERPINA1 SERPINA3 SERPINB13 SERPINB4 SETBP1 SEZ6L2 SFRP2 SHANK2 SHISA2 SLC16A11 SLC16A6 SLC1A3 SLC22A16 SLC22A4 SLC23A1 SLC39A11 SLC43A2 SLC4A4 SLC4A8 SLC5A1 SLC6A20 SLC7A11 SLC7A5 SNED1 SNTN SOX9 SPAG17 SPARC SPDEF SPNS2 SPOCK1 SPOCK3 SRCIN1 SRD5A2 SRXN1 STC1 STEAP3 STXBP6 SUSD4 SYNE1 SYT8 TAGLN TALDO1 TEKT2 TEKT4 TENM4 TEX26 TF TFRC TGFB2 TIMP4 TKT TLR6 TMEM156 TMEM190 TMEM212 TMEM45A TMEM45B TMPRSS3 TMT1A TNC TNFAIP2 TNFSF9 TPRA1 TRIM31 TSPAN8 TTLL10 TUB TUBA4A TXN TXNRD1 UBXN10 UCHL1 UGT1A6 UGT2A1 VGLL1 VIM VIPR1 VMO1 VWA2 VWA3B WDR38 WDR49 WWOX ZBED2 ZNF469

Column: 12989_2024_604_MOESM6_ESM.xlsx-Cardboard_Flaming-symbol
Genes (40): ABCC3 ABI3BP AKR1B10 ALDH3A1 CABYR CILP CRCT1 CYGB CYP1A1 CYP1B1 CYP4F11 CYP4F3 DUSP2 EEF1A2 EGR2 FOS FTL G6PD GPX2 HSPA1B HSPA6 IL19 KDR MCIDAS MROH9 MT1A MT1G MT1M NQO1 PANX2 PLPPR3 PTPRT SAA1 SERPINE2 SLC16A14 SPRR1A TSPAN2 TSPAN8 UGT1A6 VIM

Column: 12989_2024_604_MOESM6_ESM.xlsx-Cardboard_Smoldering-symbol
Genes (57): ABCC3 AKR1B10 ASF1B BIRC5 BUB1B CCNA2 CCNB1 CCNB2 CDC20 CDT1 CENPE CEP55 CXCL14 CYP26A1 CYP2A13 CYP4F11 CYP4F3 DEPDC1 DLGAP5 EEF1A2 FOXM1 FTL G6PD GPX2 HELLS IL1B INHBA KIF20A KIF20B KIF2C KIF4A KIFC1 KLK13 KRT6B LMNB1 LRP4 MCM6 MKI67 MYBL2 NUSAP1 PANX2 PBK PRC1 PRR11 RECQL4 RRM2 SERPINE2 STMN1 TACC3 TK1 TOP2A TPX2 TYMS UBE2C UCHL1 UHRF1 ZWINT

Column: 12989_2024_604_MOESM6_ESM.xlsx-Plastic_Flaming-symbol
Genes (31): AMTN ARTN CILP CSF3 CXCL3 CYP1A1 CYP1B1 DUSP2 EDN2 EGR2 GAD1 IL19 IL6 INHBB LCP1 LMCD1 MAB21L3 MCIDAS MUC5AC PPP1R3C PTPRT RHCG RND1 S100A8 S100A9 SERPINE2 SLC16A14 SOCS3 SPDEF SPRR1A TNNT3

Column: 12989_2024_604_MOESM6_ESM.xlsx-Plastic_Smoldering-symbol
Genes (5): CD38 CXCL14 E2F7 LRP4 PRKAR2B

Column: 12989_2024_604_MOESM6_ESM.xlsx-Plywood_Flaming-symbol
Genes (216): ABCC3 ABI3BP ACSBG1 ACSS1 ADGRF5 ADGRV1 AGBL2 AKR1B1 AKR1B10 AKR1C1 AKR1C2 AKR1C3 ALDH1A3 ALDH3A1 ALOX15 ANPEP ARTN ASPM ASTN2 ATOH8 ATP10A ATP6V1B1 BCAS3 BCAT1 BICC1 BIRC5 BLVRB BMERB1 BUB1B C14orf132 C20orf96 C22orf15 C5AR2 C6 CABYR CACNG4 CADPS2 CAPN13 CAPN8 CBR3 CCDC89 CCNA1 CD4 CDH13 CDK14 CDKL1 CENPE CENPF CEP112 CFAP141 CFAP97D2 CHP2 CILP CNGA4 COL28A1 CPQ CRCT1 CROCC CXCL5 CXCL6 CYGB CYP1A1 CYP1B1 CYP2A13 CYP2B6 CYP2F1 CYP4F11 CYP4F3 CYSRT1 DCDC2B DEPDC1 DMD DRC3 DUOXA2 DUSP2 EDN2 EEF1A2 EPGN FAM171B FAM216B FLACC1 FN1 FOXN4 FRAS1 FTL G6PD GAS7 GLB1L GLYATL2 GPX2 GPX3 GRAMD1B GSTA1 GSTA2 GSTM3 HMOX1 HSPA6 IL19 ITGB2 KCNAB2 KDR KIF20A KIF4A KLHL6 KLK6 KNDC1 KRT4 LCP1 LGALS7 LMCD1 LRP2BP LRP8 LRRC36 LRRC46 LTBP1 LTF LYPD2 MAB21L3 MCIDAS MDGA1 MKI67 MKX MMP1 MROH9 MSRA MUC5B MYCBPAP MYLK3 NAALADL2 NELL2 NID1 NLRP1 NME9 NQO1 NRXN3 OSBPL6 OSGIN1 OXTR PANX2 PAQR4 PARD3B PCSK6 PI3 PIP PIR PKIB PLPPR3 POLQ PORCN PPARGC1A PPP1R3C PRDX1 PROS1 PTGFR PTPRH PTPRN2 PTPRT RASD1 RPP25 RPTN RSPH14 RSPH9 S100A8 SAA1 SAA2 SAA2-SAA4 SCN4B SCNN1G SDCBP2 SDK1 SEC14L3 SECTM1 SERPINA1 SERPINE2 SLC16A14 SLC23A1 SLC39A11 SLC4A8 SLC7A11 SLC7A5 SNCAIP SPNS2 SPOCK3 SRCIN1 SRXN1 STC1 STEAP3 STXBP6 SULF1 TALDO1 TEKT4 TFRC TLL1 TMEM212 TMEM97 TMPRSS3 TNFAIP2 TNFRSF10C TP53AIP1 TRMT9B TSPAN8 TXN TXNRD1 UCHL1 UGT1A6 UGT2A1 USP13 VGLL1 VIM VIPR1 VNN2 VWA3B WDR38 WDR49 WWOX ZBED2
